Gene lists read by software from the paper's tables and supplementary files (Rummagene). Names were converted to human gene symbols, whatever the organism studied; row order is not kept.

Genes (15): KRT40 SLC30A10 COBL SLC26A3 EDN2 SERPINB1 SCNN1A LAMC2 CBS DDX60 EPSTI1 RSAD2 ANPEP AQP8 IFI6
Column: ijms-26-01448.nxml-Table_1-Gene_Name

Paper: PMC11855712
